Gene lists read by software from the paper's tables and supplementary files (Rummagene). Names were converted to human gene symbols, whatever the organism studied; row order is not kept.

Genes (5): ACTB, CCS, DDIT3, HSPA5, PCK2
Column: FSB2-39-e71250-s002.docx-0-Gene_symbol

Paper: PMC12869277
